Paper: PMC7973372
Source: Rummagene, which extracts columns of genes from supplementary tables. Genes are given as human symbols even where the study used another organism, and not in the table's order.

Column: DataSheet_2.xlsx-Table_S1-Supplemental_Table_S1_Median_coverage_of_sequencing_across_all_samples_per_gene; DataSheet_2.xlsx-Table_S3-Supplemental_Table_S3_Number_of_variants_coding_and_non-coding_identified_in_each_gene_sequenced
Caption: Click here for additional data file
Genes (53): APC, ATM, AXIN2, BARD1, BMPR1A, BRCA1, BRCA2, BRIP1, BUB1B, CDH1, CDK4, CDKN2A, CFTR, CHEK2, CPA1, CTRC, DICER1, EPCAM, FANCC, FANCG, GREM1, KIT, MEN1, MLH1, MRE11, MSH2, MSH6, MUTYH, NBN, NF1, PALB2, PALLD, PDGFRA, PMS2, POLD1, POLE, PRSS1, PTEN, RAD50, RAD51C, RAD51D, SDHA, SDHB, SDHC, SDHD, SMAD4, SMARCA4, SPINK1, STK11, TP53, TSC1, TSC2, VHL

Column: DataSheet_2.xlsx-Table_S2-Unnamed_1
Caption: Click here for additional data file
Genes (21): APC, BARD1, BUB1B, CDKN2A, CFTR, CPA1, DICER1, GREM1, KIT, MSH6, NF1, PALLD, PDGFRA, POLD1, POLE, PRSS1, RAD51C, SDHD, TP53, TSC1, TSC2

Column: DataSheet_2.xlsx-Table_S5-Unnamed_1
Caption: Click here for additional data file
Genes (25): ATM, BRCA1, BRCA2, CDKN2A, CFTR, CHEK2, CPA1, CTRC, FANCC, FANCG, MEN1, MLH1, MRE11, MSH6, MUTYH, NBN, PALB2, PMS2, PRSS1, RAD50, SDHA, SDHB, SDHC, SDHD, TP53

Column: DataSheet_1.docx-2-gene
Caption: minimum concentrations at 15ng/uL. We developed a custom gene panel targeting 53 genes ( **Supplemental Table S1**)  Click here for additional data file
Genes (5): ATM, BRCA2, MSH6, PMS2, RAD50
